Paper: PMC10749334
Source: Rummagene, which extracts columns of genes from supplementary tables. Genes are given as human symbols even where the study used another organism, and not in the table's order.

Column: fimmu-14-1307589.nxml--B95-8
Genes (7): GLS GAA TSHZ1 PCYT1A AGT FBN2 QPCT
